Paper: PMC5517040 (part 10 of 40)
Gene lists read by software from the paper's tables and supplementary files (Rummagene). Names were converted to human gene symbols, whatever the organism studied; row order is not kept.

Column: pcbi.1005633.s010.xlsx-Table_S8-Unnamed_115
Caption: stage IIIB LUAD in TCGA (Table 1), with 10 sDNBs identified by our method (**S8 Table**)  The genes of sDNB of every sample in stage IIIB for LUAD.(XLSX)  Click here for additional data file
Genes (9): DPP4, TLCD1, KLHL29, POU3F2, SLCO6A1, GPRC6A, SPRR1A, UCK2, ARHGEF39

Column: pcbi.1005633.s010.xlsx-Table_S8-Unnamed_116
Caption: stage IIIB LUAD in TCGA (Table 1), with 10 sDNBs identified by our method (**S8 Table**)  The genes of sDNB of every sample in stage IIIB for LUAD.(XLSX)  Click here for additional data file
Genes (10): FBXO27, OTUB2, MAGEC3, CD96, REEP6, SOX14, NOX5, SLC35F3, GLDC, ZP1

Column: pcbi.1005633.s010.xlsx-Table_S8-Unnamed_117
Caption: stage IIIB LUAD in TCGA (Table 1), with 10 sDNBs identified by our method (**S8 Table**)  The genes of sDNB of every sample in stage IIIB for LUAD.(XLSX)  Click here for additional data file
Genes (10): MYEOV, TNPO1, RORC, FUT9, WASHC5, LGR6, EPS8L3, SPDL1, SOX21, ABTB3

Column: pcbi.1005633.s010.xlsx-Table_S8-Unnamed_118
Caption: stage IIIB LUAD in TCGA (Table 1), with 10 sDNBs identified by our method (**S8 Table**)  The genes of sDNB of every sample in stage IIIB for LUAD.(XLSX)  Click here for additional data file
Genes (10): MROH6, THOC5, CCDC185, ASNS, TRPM8, PRAME, CLSPN, BRSK2, ZNF300, AKR1C2

Column: pcbi.1005633.s010.xlsx-Table_S8-Unnamed_119
Caption: stage IIIB LUAD in TCGA (Table 1), with 10 sDNBs identified by our method (**S8 Table**)  The genes of sDNB of every sample in stage IIIB for LUAD.(XLSX)  Click here for additional data file
Genes (10): POLR3A, CDH4, QPRT, ANLN, POU6F2, KLRC3, SMPDL3B, OPN3, FEZF1, CDK5R2

Column: pcbi.1005633.s010.xlsx-Table_S8-Unnamed_120
Caption: stage IIIB LUAD in TCGA (Table 1), with 10 sDNBs identified by our method (**S8 Table**)  The genes of sDNB of every sample in stage IIIB for LUAD.(XLSX)  Click here for additional data file
Genes (9): DOK5, CRHR2, LDHA, EGF, MTARC1, TRIM6, HSP90AB1, CPE, FADS6

Column: pcbi.1005633.s010.xlsx-Table_S8-Unnamed_121
Caption: stage IIIB LUAD in TCGA (Table 1), with 10 sDNBs identified by our method (**S8 Table**)  The genes of sDNB of every sample in stage IIIB for LUAD.(XLSX)  Click here for additional data file
Genes (9): PITX2, FURIN, ANLN, ENO1, PIGM, AIMP2, MDK, TEX29, MEGF10

Column: pcbi.1005633.s010.xlsx-Table_S8-Unnamed_122
Caption: stage IIIB LUAD in TCGA (Table 1), with 10 sDNBs identified by our method (**S8 Table**)  The genes of sDNB of every sample in stage IIIB for LUAD.(XLSX)  Click here for additional data file
Genes (10): NELFCD, GRIN1, MAGEA12, HHIPL2, TET1, SLC30A8, SPTSSB, FNDC5, YBX2, SALL1

Column: pcbi.1005633.s010.xlsx-Table_S8-Unnamed_123
Caption: stage IIIB LUAD in TCGA (Table 1), with 10 sDNBs identified by our method (**S8 Table**)  The genes of sDNB of every sample in stage IIIB for LUAD.(XLSX)  Click here for additional data file
Genes (9): UBE2L3, CYP27B1, MUC5B, ZIC4, AKR1B15, GREB1L, EYS, KBTBD12, DEPDC7

Column: pcbi.1005633.s010.xlsx-Table_S8-Unnamed_124
Caption: stage IIIB LUAD in TCGA (Table 1), with 10 sDNBs identified by our method (**S8 Table**)  The genes of sDNB of every sample in stage IIIB for LUAD.(XLSX)  Click here for additional data file
Genes (10): NFE2L3, APOBEC1, SCUBE2, SPDYA, FOXB1, HHIPL2, PGAM2, DDX56, F12, NR5A1

Column: pcbi.1005633.s010.xlsx-Table_S8-Unnamed_125
Caption: stage IIIB LUAD in TCGA (Table 1), with 10 sDNBs identified by our method (**S8 Table**)  The genes of sDNB of every sample in stage IIIB for LUAD.(XLSX)  Click here for additional data file
Genes (9): UCHL1, CLDN4, GCNT3, GJB3, GALNT14, TFPI2, LGSN, APCDD1L, NMU

Column: pcbi.1005633.s010.xlsx-Table_S8-Unnamed_126
Caption: stage IIIB LUAD in TCGA (Table 1), with 10 sDNBs identified by our method (**S8 Table**)  The genes of sDNB of every sample in stage IIIB for LUAD.(XLSX)  Click here for additional data file
Genes (10): SRPK1, SLC60A1, TWIST2, FGFBP3, PDIA3, TEX35, KRAS, SPDL1, TRIM9, TDRKH

Column: pcbi.1005633.s010.xlsx-Table_S8-Unnamed_127
Caption: stage IIIB LUAD in TCGA (Table 1), with 10 sDNBs identified by our method (**S8 Table**)  The genes of sDNB of every sample in stage IIIB for LUAD.(XLSX)  Click here for additional data file
Genes (10): SYT7, LY6K, IMPG1, TRIM67, STX6, DARS2, CPLX1, ANGPTL3, PPAT, KRT6A

Column: pcbi.1005633.s010.xlsx-Table_S8-Unnamed_128
Caption: stage IIIB LUAD in TCGA (Table 1), with 10 sDNBs identified by our method (**S8 Table**)  The genes of sDNB of every sample in stage IIIB for LUAD.(XLSX)  Click here for additional data file
Genes (9): RAB38, GPC6, PIGM, PRELID3A, ZBTB18, HOXC10, IFNE, MTUS2, RTBDN

Column: pcbi.1005633.s010.xlsx-Table_S8-Unnamed_129
Caption: stage IIIB LUAD in TCGA (Table 1), with 10 sDNBs identified by our method (**S8 Table**)  The genes of sDNB of every sample in stage IIIB for LUAD.(XLSX)  Click here for additional data file
Genes (9): CASKIN1, CSAG1, XAGE1B, NECTIN3, PLPP4, RSPO3, TKTL2, HYAL3, OPCML

Column: pcbi.1005633.s010.xlsx-Table_S8-Unnamed_130
Caption: stage IIIB LUAD in TCGA (Table 1), with 10 sDNBs identified by our method (**S8 Table**)  The genes of sDNB of every sample in stage IIIB for LUAD.(XLSX)  Click here for additional data file
Genes (10): TNFSF4, DCX, MAGEA9B, TAF1A, PSMD12, LPO, HTR1F, UGT2B4, FIRRM, OTUB2

Column: pcbi.1005633.s010.xlsx-Table_S8-Unnamed_131
Caption: stage IIIB LUAD in TCGA (Table 1), with 10 sDNBs identified by our method (**S8 Table**)  The genes of sDNB of every sample in stage IIIB for LUAD.(XLSX)  Click here for additional data file
Genes (9): SCN5A, GJB3, XK, NDUFAF8, SMC1B, CD163L1, TEKT5, PTBP2, NRIP3

Column: pcbi.1005633.s010.xlsx-Table_S8-Unnamed_132
Caption: stage IIIB LUAD in TCGA (Table 1), with 10 sDNBs identified by our method (**S8 Table**)  The genes of sDNB of every sample in stage IIIB for LUAD.(XLSX)  Click here for additional data file
Genes (10): BHMT2, LAD1, HOXA10, TESC, SRMS, DNMT3B, PLAAT1, PBK, DNAAF5, RTN4RL2

Column: pcbi.1005633.s010.xlsx-Table_S8-Unnamed_133
Caption: stage IIIB LUAD in TCGA (Table 1), with 10 sDNBs identified by our method (**S8 Table**)  The genes of sDNB of every sample in stage IIIB for LUAD.(XLSX)  Click here for additional data file
Genes (9): PPP1R3G, CLTC, ATAD3C, OTOF, EGLN1, B3GNT6, DNTTIP1, KRIT1, LPGAT1

Column: pcbi.1005633.s010.xlsx-Table_S8-Unnamed_134
Caption: stage IIIB LUAD in TCGA (Table 1), with 10 sDNBs identified by our method (**S8 Table**)  The genes of sDNB of every sample in stage IIIB for LUAD.(XLSX)  Click here for additional data file
Genes (8): KRT81, CATSPERT, CCNJ, NOL11, CHTOP, CDA, SLC41A2, GJB6

Column: pcbi.1005633.s010.xlsx-Table_S8-Unnamed_135
Caption: stage IIIB LUAD in TCGA (Table 1), with 10 sDNBs identified by our method (**S8 Table**)  The genes of sDNB of every sample in stage IIIB for LUAD.(XLSX)  Click here for additional data file
Genes (9): DRGX, NR1H4, THSD7A, HAPSTR1, PTTG1, ECM1, LSM12, INHA, ESRP1

Column: pcbi.1005633.s010.xlsx-Table_S8-Unnamed_136
Caption: stage IIIB LUAD in TCGA (Table 1), with 10 sDNBs identified by our method (**S8 Table**)  The genes of sDNB of every sample in stage IIIB for LUAD.(XLSX)  Click here for additional data file
Genes (10): DONSON, CACNA1E, SCYL3, RAB27B, IL17C, SNRPA1, DOCK3, TNFSF9, NOX5, CELF5

Column: pcbi.1005633.s010.xlsx-Table_S8-Unnamed_137
Caption: stage IIIB LUAD in TCGA (Table 1), with 10 sDNBs identified by our method (**S8 Table**)  The genes of sDNB of every sample in stage IIIB for LUAD.(XLSX)  Click here for additional data file
Genes (8): LHFPL4, EPCAM, HAVCR1, TRPA1, SHOX2, GNPNAT1, OR9A4, MOCOS

Column: pcbi.1005633.s010.xlsx-Table_S8-Unnamed_138
Caption: stage IIIB LUAD in TCGA (Table 1), with 10 sDNBs identified by our method (**S8 Table**)  The genes of sDNB of every sample in stage IIIB for LUAD.(XLSX)  Click here for additional data file
Genes (9): CYP2C18, SPC24, FOXB1, PABPC1, ERAS, DLG3, HOXA10, GNPNAT1, HYAL3

Column: pcbi.1005633.s010.xlsx-Table_S8-Unnamed_139
Caption: stage IIIB LUAD in TCGA (Table 1), with 10 sDNBs identified by our method (**S8 Table**)  The genes of sDNB of every sample in stage IIIB for LUAD.(XLSX)  Click here for additional data file
Genes (10): BPIFB4, NIPAL2, GPX5, PRSS27, MTPAP, CD151, DSCAM, B3GNT6, AVL9, TRIP6

Column: pcbi.1005633.s010.xlsx-Table_S8-Unnamed_140
Caption: stage IIIB LUAD in TCGA (Table 1), with 10 sDNBs identified by our method (**S8 Table**)  The genes of sDNB of every sample in stage IIIB for LUAD.(XLSX)  Click here for additional data file
Genes (9): NXPH4, ZNF114, CDKN2A, H4C8, ACOT12, C20orf141, PDAP1, ZDHHC16, CELF5

Column: pcbi.1005633.s010.xlsx-Table_S8-Unnamed_141
Caption: stage IIIB LUAD in TCGA (Table 1), with 10 sDNBs identified by our method (**S8 Table**)  The genes of sDNB of every sample in stage IIIB for LUAD.(XLSX)  Click here for additional data file
Genes (9): KCNMB4, DNAJC21, TMEM52, SOX11, PPAT, IL11, KNTC1, TGFA, H4C8

Column: pcbi.1005633.s010.xlsx-Table_S8-Unnamed_142
Caption: stage IIIB LUAD in TCGA (Table 1), with 10 sDNBs identified by our method (**S8 Table**)  The genes of sDNB of every sample in stage IIIB for LUAD.(XLSX)  Click here for additional data file
Genes (9): SNF8, UBQLN4, ANKRD22, PSMC5, PIK3C2G, PAQR4, DKC1, PDLIM7, C2orf68

Column: pcbi.1005633.s010.xlsx-Table_S8-Unnamed_143
Caption: stage IIIB LUAD in TCGA (Table 1), with 10 sDNBs identified by our method (**S8 Table**)  The genes of sDNB of every sample in stage IIIB for LUAD.(XLSX)  Click here for additional data file
Genes (10): PABIR3, SPC24, ACLY, ORM2, ENPP1, FOXQ1, TUBB3, DENND5B, POLR2H, RHCE

Column: pcbi.1005633.s010.xlsx-Table_S8-Unnamed_144
Caption: stage IIIB LUAD in TCGA (Table 1), with 10 sDNBs identified by our method (**S8 Table**)  The genes of sDNB of every sample in stage IIIB for LUAD.(XLSX)  Click here for additional data file
Genes (10): ISG15, HMGA2, EREG, TENM1, CPS1, ZIC4, SETD6, CELSR3, TRIM9, PTK6

Column: pcbi.1005633.s010.xlsx-Table_S8-Unnamed_145
Caption: stage IIIB LUAD in TCGA (Table 1), with 10 sDNBs identified by our method (**S8 Table**)  The genes of sDNB of every sample in stage IIIB for LUAD.(XLSX)  Click here for additional data file
Genes (8): FIGNL1, ZIC5, RPTN, DXO, SLC25A13, INA, KIF20A, OVGP1

Column: pcbi.1005633.s010.xlsx-Table_S8-Unnamed_146
Caption: stage IIIB LUAD in TCGA (Table 1), with 10 sDNBs identified by our method (**S8 Table**)  The genes of sDNB of every sample in stage IIIB for LUAD.(XLSX)  Click here for additional data file
Genes (9): ZNF479, SNAP25, TMEM52, RCC1, CHODL, TPD52, CSMD2, ELAVL2, IL17A

Column: pcbi.1005633.s010.xlsx-Table_S8-Unnamed_147
Caption: stage IIIB LUAD in TCGA (Table 1), with 10 sDNBs identified by our method (**S8 Table**)  The genes of sDNB of every sample in stage IIIB for LUAD.(XLSX)  Click here for additional data file
Genes (9): TEX15, CASKIN1, SLC33A2, CPOX, ATG16L1, EIF2AK1, PCP4, MFSD2B, GCLC

Column: pcbi.1005633.s010.xlsx-Table_S8-Unnamed_148
Caption: stage IIIB LUAD in TCGA (Table 1), with 10 sDNBs identified by our method (**S8 Table**)  The genes of sDNB of every sample in stage IIIB for LUAD.(XLSX)  Click here for additional data file
Genes (9): PLPP5, ZNF695, TARS2, BRINP3, FAM133A, NPC1L1, ITGB1, TMEM233, PDGFRL

Column: pcbi.1005633.s010.xlsx-Table_S8-Unnamed_149
Caption: stage IIIB LUAD in TCGA (Table 1), with 10 sDNBs identified by our method (**S8 Table**)  The genes of sDNB of every sample in stage IIIB for LUAD.(XLSX)  Click here for additional data file
Genes (10): PDIA3, MTCP1, BEND6, AP3M1, WDR72, EGF, ZNF572, CCDC185, B3GNT3, ETV6

Column: pcbi.1005633.s010.xlsx-Table_S8-Unnamed_150
Caption: stage IIIB LUAD in TCGA (Table 1), with 10 sDNBs identified by our method (**S8 Table**)  The genes of sDNB of every sample in stage IIIB for LUAD.(XLSX)  Click here for additional data file
Genes (9): FLVCR1, ACMSD, ACVR1C, LHX8, HNF1A, STYK1, SLC7A2, GGCX, SH2D5

Column: pcbi.1005633.s010.xlsx-Table_S8-Unnamed_151
Caption: stage IIIB LUAD in TCGA (Table 1), with 10 sDNBs identified by our method (**S8 Table**)  The genes of sDNB of every sample in stage IIIB for LUAD.(XLSX)  Click here for additional data file
Genes (9): ESRP1, KIF1A, NEUROD1, SHISA3, CDC6, C11orf86, TFPI, TUBB3, APOBEC2

Column: pcbi.1005633.s010.xlsx-Table_S8-Unnamed_152
Caption: stage IIIB LUAD in TCGA (Table 1), with 10 sDNBs identified by our method (**S8 Table**)  The genes of sDNB of every sample in stage IIIB for LUAD.(XLSX)  Click here for additional data file
Genes (8): KARS1, RNFT2, ASNS, RECQL4, HYI, AP3M1, MROH6, PAFAH1B3

Column: pcbi.1005633.s010.xlsx-Table_S8-Unnamed_153
Caption: stage IIIB LUAD in TCGA (Table 1), with 10 sDNBs identified by our method (**S8 Table**)  The genes of sDNB of every sample in stage IIIB for LUAD.(XLSX)  Click here for additional data file
Genes (8): CABYR, EPHB2, AMER3, C11orf86, FKBP14, CEACAM5, MAGEA3, LIN9

Column: pcbi.1005633.s010.xlsx-Table_S8-Unnamed_154
Caption: stage IIIB LUAD in TCGA (Table 1), with 10 sDNBs identified by our method (**S8 Table**)  The genes of sDNB of every sample in stage IIIB for LUAD.(XLSX)  Click here for additional data file
Genes (10): TRIM54, C2CD4A, KLRC2, XAGE1B, CABYR, RAD54B, MAB21L3, UCK2, INTS8, CLMP

Column: pcbi.1005633.s010.xlsx-Table_S8-Unnamed_155
Caption: stage IIIB LUAD in TCGA (Table 1), with 10 sDNBs identified by our method (**S8 Table**)  The genes of sDNB of every sample in stage IIIB for LUAD.(XLSX)  Click here for additional data file
Genes (10): EPHX1, CAPN5, NARS1, CCT6A, GREM2, ENGASE, HPDL, PLEK2, PHKA1, SPRR2A

Column: pcbi.1005633.s010.xlsx-Table_S8-Unnamed_156
Caption: stage IIIB LUAD in TCGA (Table 1), with 10 sDNBs identified by our method (**S8 Table**)  The genes of sDNB of every sample in stage IIIB for LUAD.(XLSX)  Click here for additional data file
Genes (10): NR5A1, IL26, CWC27, MZT2A, AMDHD1, GALNT7, TRIM15, ARHGAP11A, HNRNPAB, LARP1B

Column: pcbi.1005633.s010.xlsx-Table_S8-Unnamed_157
Caption: stage IIIB LUAD in TCGA (Table 1), with 10 sDNBs identified by our method (**S8 Table**)  The genes of sDNB of every sample in stage IIIB for LUAD.(XLSX)  Click here for additional data file
Genes (8): PKP3, KCNK16, SPOCK1, LOXL2, NT5E, ADAM15, TESC, C14orf39

Column: pcbi.1005633.s010.xlsx-Table_S8-Unnamed_158
Caption: stage IIIB LUAD in TCGA (Table 1), with 10 sDNBs identified by our method (**S8 Table**)  The genes of sDNB of every sample in stage IIIB for LUAD.(XLSX)  Click here for additional data file
Genes (10): CA10, PRSS27, RIC8A, TAF2, GUCA1A, FAF2, TESC, SFXN1, ALDH1B1, TNS4

Column: pcbi.1005633.s010.xlsx-Table_S8-Unnamed_159
Caption: stage IIIB LUAD in TCGA (Table 1), with 10 sDNBs identified by our method (**S8 Table**)  The genes of sDNB of every sample in stage IIIB for LUAD.(XLSX)  Click here for additional data file
Genes (10): CAMK2N2, REG1A, CHD1, SLC7A2, APOA4, SLC13A5, PITX1, VIL1, XYLB, CSAG3

Column: pcbi.1005633.s010.xlsx-Table_S8-Unnamed_160
Caption: stage IIIB LUAD in TCGA (Table 1), with 10 sDNBs identified by our method (**S8 Table**)  The genes of sDNB of every sample in stage IIIB for LUAD.(XLSX)  Click here for additional data file
Genes (10): SLC25A39, LMAN1, CMTM1, H2BC18, TPM1, CKM, RIMS2, LETMD1, DCBLD2, LGR4

Column: pcbi.1005633.s010.xlsx-Table_S8-Unnamed_161
Caption: stage IIIB LUAD in TCGA (Table 1), with 10 sDNBs identified by our method (**S8 Table**)  The genes of sDNB of every sample in stage IIIB for LUAD.(XLSX)  Click here for additional data file
Genes (7): CNGB1, PANX2, LCT, UGT8, TMEM171, EIF2AK1, MAB21L3

Column: pcbi.1005633.s010.xlsx-Table_S8-Unnamed_162
Caption: stage IIIB LUAD in TCGA (Table 1), with 10 sDNBs identified by our method (**S8 Table**)  The genes of sDNB of every sample in stage IIIB for LUAD.(XLSX)  Click here for additional data file
Genes (10): ONECUT2, FGA, NUP210L, SPDL1, LGR4, CHL1, ZIC2, ACSF2, FAM3C, KCNE4

Column: pcbi.1005633.s010.xlsx-Table_S8-Unnamed_163
Caption: stage IIIB LUAD in TCGA (Table 1), with 10 sDNBs identified by our method (**S8 Table**)  The genes of sDNB of every sample in stage IIIB for LUAD.(XLSX)  Click here for additional data file
Genes (9): BARX2, SATB2, PIGL, TAF5, HSPA9, GOT2, CAPN12, CAPRIN1, ZIC5

Column: pcbi.1005633.s010.xlsx-Table_S8-Unnamed_164
Caption: stage IIIB LUAD in TCGA (Table 1), with 10 sDNBs identified by our method (**S8 Table**)  The genes of sDNB of every sample in stage IIIB for LUAD.(XLSX)  Click here for additional data file
Genes (9): CRABP2, CAMKMT, B3GNT3, PLOD1, TPX2, SRPX2, BAMBI, CHRNA5, APOB

Column: pcbi.1005633.s010.xlsx-Table_S8-Unnamed_165
Caption: stage IIIB LUAD in TCGA (Table 1), with 10 sDNBs identified by our method (**S8 Table**)  The genes of sDNB of every sample in stage IIIB for LUAD.(XLSX)  Click here for additional data file
Genes (9): AMACR, STK26, EFNA3, PLAU, PGLYRP4, ATAD5, TEKT5, HES6, EEF2KMT

Column: pcbi.1005633.s010.xlsx-Table_S8-Unnamed_166
Caption: stage IIIB LUAD in TCGA (Table 1), with 10 sDNBs identified by our method (**S8 Table**)  The genes of sDNB of every sample in stage IIIB for LUAD.(XLSX)  Click here for additional data file
Genes (10): HAVCR1, SPINT2, COL9A1, TRAP1, NXPH4, LHB, ADNP2, ODAPH, SYT7, EPRS1

Column: pcbi.1005633.s010.xlsx-Table_S8-Unnamed_167
Caption: stage IIIB LUAD in TCGA (Table 1), with 10 sDNBs identified by our method (**S8 Table**)  The genes of sDNB of every sample in stage IIIB for LUAD.(XLSX)  Click here for additional data file
Genes (10): JSRP1, ZPLD1, FBXO45, ACSL3, SGO2, SEC61A2, HLTF, FGL1, ANLN, UNC5CL

Column: pcbi.1005633.s010.xlsx-Table_S8-Unnamed_168
Caption: stage IIIB LUAD in TCGA (Table 1), with 10 sDNBs identified by our method (**S8 Table**)  The genes of sDNB of every sample in stage IIIB for LUAD.(XLSX)  Click here for additional data file
Genes (9): IARS2, GAPDH, FOXI3, SPRR2D, TRPM8, C20orf141, RCCD1, NDRG1, HOXD1

Column: pcbi.1005633.s010.xlsx-Table_S8-Unnamed_169
Caption: stage IIIB LUAD in TCGA (Table 1), with 10 sDNBs identified by our method (**S8 Table**)  The genes of sDNB of every sample in stage IIIB for LUAD.(XLSX)  Click here for additional data file
Genes (10): GPX7, PLXNA3, SS18L1, NETO1, MTHFD1L, SHARPIN, NECAB2, GPC2, ALDH3B2, SP5

Column: pcbi.1005633.s010.xlsx-Table_S8-Unnamed_170
Caption: stage IIIB LUAD in TCGA (Table 1), with 10 sDNBs identified by our method (**S8 Table**)  The genes of sDNB of every sample in stage IIIB for LUAD.(XLSX)  Click here for additional data file
Genes (7): CIT, YOD1, LHFPL5, KLRC3, ALDH3A1, KPNA2, GALNT4

Column: pcbi.1005633.s010.xlsx-Table_S8-Unnamed_171
Caption: stage IIIB LUAD in TCGA (Table 1), with 10 sDNBs identified by our method (**S8 Table**)  The genes of sDNB of every sample in stage IIIB for LUAD.(XLSX)  Click here for additional data file
Genes (9): YBX2, CATSPERT, GAMT, NAT16, CCDC77, ANXA10, SRSF1, RCC1, DRD4

Column: pcbi.1005633.s010.xlsx-Table_S8-Unnamed_172
Caption: stage IIIB LUAD in TCGA (Table 1), with 10 sDNBs identified by our method (**S8 Table**)  The genes of sDNB of every sample in stage IIIB for LUAD.(XLSX)  Click here for additional data file
Genes (10): JPH3, MTERF3, GALNT7, STYXL1, HOXB7, GNAT3, GTPBP4, PAEP, SAXO5, LGR5

Column: pcbi.1005633.s010.xlsx-Table_S8-Unnamed_173
Caption: stage IIIB LUAD in TCGA (Table 1), with 10 sDNBs identified by our method (**S8 Table**)  The genes of sDNB of every sample in stage IIIB for LUAD.(XLSX)  Click here for additional data file
Genes (10): PLXNB3, TFPI2, SDK1, LYPD1, GREM1, STARD4, ACE2, NRDC, SBK1, RGS20

Column: pcbi.1005633.s010.xlsx-Table_S8-Unnamed_174
Caption: stage IIIB LUAD in TCGA (Table 1), with 10 sDNBs identified by our method (**S8 Table**)  The genes of sDNB of every sample in stage IIIB for LUAD.(XLSX)  Click here for additional data file
Genes (10): SEC22B, RNASE10, PPM1J, CLDN10, KIF1A, MYPN, HTR1B, FGB, DNA2, IGF2BP1

Column: pcbi.1005633.s010.xlsx-Table_S8-Unnamed_175
Caption: stage IIIB LUAD in TCGA (Table 1), with 10 sDNBs identified by our method (**S8 Table**)  The genes of sDNB of every sample in stage IIIB for LUAD.(XLSX)  Click here for additional data file
Genes (10): DNA2, FAM222B, HAPLN1, EPRS1, SAXO5, GRK7, TDRKH, DXO, ATAD2, SRCAP

Column: pcbi.1005633.s010.xlsx-Table_S8-Unnamed_176
Caption: stage IIIB LUAD in TCGA (Table 1), with 10 sDNBs identified by our method (**S8 Table**)  The genes of sDNB of every sample in stage IIIB for LUAD.(XLSX)  Click here for additional data file
Genes (10): ANKRD22, CREB3L1, TAF2, ASS1, PRMT3, MKRN3, TSACC, CDC20, TRNP1, NPM3

Column: pcbi.1005633.s010.xlsx-Table_S8-Unnamed_177
Caption: stage IIIB LUAD in TCGA (Table 1), with 10 sDNBs identified by our method (**S8 Table**)  The genes of sDNB of every sample in stage IIIB for LUAD.(XLSX)  Click here for additional data file
Genes (9): SPMAP1, DNAJC7, PHKA1, FKBP4, CENPH, IL37, GUCA1A, ABCC11, TEX36

Column: pcbi.1005633.s010.xlsx-Table_S8-Unnamed_178
Caption: stage IIIB LUAD in TCGA (Table 1), with 10 sDNBs identified by our method (**S8 Table**)  The genes of sDNB of every sample in stage IIIB for LUAD.(XLSX)  Click here for additional data file
Genes (10): CSPG4, GGH, DHTKD1, SIX2, TRAPPC2, KRT81, FETUB, TSPAN8, KCNF1, VIL1

Column: pcbi.1005633.s010.xlsx-Table_S8-Unnamed_179
Caption: stage IIIB LUAD in TCGA (Table 1), with 10 sDNBs identified by our method (**S8 Table**)  The genes of sDNB of every sample in stage IIIB for LUAD.(XLSX)  Click here for additional data file
Genes (10): ZNF280C, BPIFB4, PLK4, TPI1, NSUN2, DCST2, XPOT, SMC4, F2RL1, DCST1

Column: pcbi.1005633.s010.xlsx-Table_S8-Unnamed_180
Caption: stage IIIB LUAD in TCGA (Table 1), with 10 sDNBs identified by our method (**S8 Table**)  The genes of sDNB of every sample in stage IIIB for LUAD.(XLSX)  Click here for additional data file
Genes (8): TMEM121B, SLC35F4, ATP8B3, VPS52, C2orf72, KIRREL3, SNAI2, CGB2

Column: pcbi.1005633.s010.xlsx-Table_S8-Unnamed_181
Caption: stage IIIB LUAD in TCGA (Table 1), with 10 sDNBs identified by our method (**S8 Table**)  The genes of sDNB of every sample in stage IIIB for LUAD.(XLSX)  Click here for additional data file
Genes (9): ECHS1, GNPNAT1, KLHL12, SYNE4, FLVCR1, GLDC, TBXT, SPOCK1, KIF23

Column: pcbi.1005633.s010.xlsx-Table_S8-Unnamed_182
Caption: stage IIIB LUAD in TCGA (Table 1), with 10 sDNBs identified by our method (**S8 Table**)  The genes of sDNB of every sample in stage IIIB for LUAD.(XLSX)  Click here for additional data file
Genes (10): FBXO45, BEND3, NPPB, CABYR, DMGDH, RBM34, ENO2, CUZD1, WDR87, CRACR2B

Column: pcbi.1005633.s010.xlsx-Table_S8-Unnamed_183
Caption: stage IIIB LUAD in TCGA (Table 1), with 10 sDNBs identified by our method (**S8 Table**)  The genes of sDNB of every sample in stage IIIB for LUAD.(XLSX)  Click here for additional data file
Genes (10): C14orf39, CPNE7, OR51B5, CD70, PGLYRP3, CDKN2A, CLK2, MELK, ZNF648, REEP3

Column: pcbi.1005633.s010.xlsx-Table_S8-Unnamed_184
Caption: stage IIIB LUAD in TCGA (Table 1), with 10 sDNBs identified by our method (**S8 Table**)  The genes of sDNB of every sample in stage IIIB for LUAD.(XLSX)  Click here for additional data file
Genes (10): GPX2, NAV1, RGS7, PYCR1, ZMIZ2, VAMP7, MUC2, ZNF578, SLC25A37, CNTNAP5

Column: pcbi.1005633.s010.xlsx-Table_S8-Unnamed_185
Caption: stage IIIB LUAD in TCGA (Table 1), with 10 sDNBs identified by our method (**S8 Table**)  The genes of sDNB of every sample in stage IIIB for LUAD.(XLSX)  Click here for additional data file
Genes (10): MRTO4, MOCOS, NOL3, ELP3, PPM1H, MYLK2, GREM1, CELF3, HCN3, GAPDH

Column: pcbi.1005633.s010.xlsx-Table_S8-Unnamed_186
Caption: stage IIIB LUAD in TCGA (Table 1), with 10 sDNBs identified by our method (**S8 Table**)  The genes of sDNB of every sample in stage IIIB for LUAD.(XLSX)  Click here for additional data file
Genes (8): SMAP1, PRKCA, WDR45B, SPATS2, CKS1B, ARHGEF16, GABRA3, ELOVL6

Column: pcbi.1005633.s010.xlsx-Table_S8-Unnamed_187
Caption: stage IIIB LUAD in TCGA (Table 1), with 10 sDNBs identified by our method (**S8 Table**)  The genes of sDNB of every sample in stage IIIB for LUAD.(XLSX)  Click here for additional data file
Genes (10): PTK6, TMPRSS4, TRIM54, SRRD, ORM1, DSN1, PLEK2, WNT3, ADAR, FBXO28

Column: pcbi.1005633.s010.xlsx-Table_S8-Unnamed_188
Caption: stage IIIB LUAD in TCGA (Table 1), with 10 sDNBs identified by our method (**S8 Table**)  The genes of sDNB of every sample in stage IIIB for LUAD.(XLSX)  Click here for additional data file
Genes (9): PPFIA4, UCHL5, ZC3H8, GALNT7, UBE2T, CATSPERT, KCNQ4, NOL6, NUDC

Column: pcbi.1005633.s010.xlsx-Table_S8-Unnamed_189
Caption: stage IIIB LUAD in TCGA (Table 1), with 10 sDNBs identified by our method (**S8 Table**)  The genes of sDNB of every sample in stage IIIB for LUAD.(XLSX)  Click here for additional data file
Genes (10): STAU2, BIRC5, INTS1, COPB2, MYOM3, TMEM132A, RCC1, PRUNE1, C2CD4D, UBE2T

Column: pcbi.1005633.s010.xlsx-Table_S8-Unnamed_190
Caption: stage IIIB LUAD in TCGA (Table 1), with 10 sDNBs identified by our method (**S8 Table**)  The genes of sDNB of every sample in stage IIIB for LUAD.(XLSX)  Click here for additional data file
Genes (10): ERO1A, RASGEF1C, ALX1, PKP1, PADI1, PRC1, TFPI2, BOP1, LHX3, CTPS1

Column: pcbi.1005633.s010.xlsx-Table_S8-Unnamed_191
Caption: stage IIIB LUAD in TCGA (Table 1), with 10 sDNBs identified by our method (**S8 Table**)  The genes of sDNB of every sample in stage IIIB for LUAD.(XLSX)  Click here for additional data file
Genes (8): DPY19L1, INHA, SLC7A10, STRIP2, SASS6, FBXO2, DKK1, FIGNL1

Column: pcbi.1005633.s010.xlsx-Table_S8-Unnamed_192
Caption: stage IIIB LUAD in TCGA (Table 1), with 10 sDNBs identified by our method (**S8 Table**)  The genes of sDNB of every sample in stage IIIB for LUAD.(XLSX)  Click here for additional data file
Genes (9): YTHDF2, CLEC2L, EME1, ZNF260, CATSPERQ, SYT2, SLC14A2, RBPJ, JPT1

Column: pcbi.1005633.s010.xlsx-Table_S8-Unnamed_193
Caption: stage IIIB LUAD in TCGA (Table 1), with 10 sDNBs identified by our method (**S8 Table**)  The genes of sDNB of every sample in stage IIIB for LUAD.(XLSX)  Click here for additional data file
Genes (10): NOS1AP, FGB, ATIC, CHST2, LAMC2, HNRNPU, PKIA, SCN8A, ECD, POU2F3

Column: pcbi.1005633.s010.xlsx-Table_S8-Unnamed_194
Caption: stage IIIB LUAD in TCGA (Table 1), with 10 sDNBs identified by our method (**S8 Table**)  The genes of sDNB of every sample in stage IIIB for LUAD.(XLSX)  Click here for additional data file
Genes (9): PON3, RNF157, TFR2, SPRR2E, KCNQ1, ENO2, SH3GL1, UMODL1, IER5L

Column: pcbi.1005633.s010.xlsx-Table_S8-Unnamed_195
Caption: stage IIIB LUAD in TCGA (Table 1), with 10 sDNBs identified by our method (**S8 Table**)  The genes of sDNB of every sample in stage IIIB for LUAD.(XLSX)  Click here for additional data file
Genes (10): WNT3, NDUFAF8, CKMT1A, SPP1, OPCML, PPP1R14D, ZCCHC8, SLC45A1, H2BC5, H1-6

Column: pcbi.1005633.s010.xlsx-Table_S8-Unnamed_196
Caption: stage IIIB LUAD in TCGA (Table 1), with 10 sDNBs identified by our method (**S8 Table**)  The genes of sDNB of every sample in stage IIIB for LUAD.(XLSX)  Click here for additional data file
Genes (10): GABRR1, CLCA1, AFAP1L2, SLC50A1, UGT2B11, TDRD12, THSD4, SNAI2, CYP2E1, LSM12

Column: pcbi.1005633.s010.xlsx-Table_S8-Unnamed_197
Caption: stage IIIB LUAD in TCGA (Table 1), with 10 sDNBs identified by our method (**S8 Table**)  The genes of sDNB of every sample in stage IIIB for LUAD.(XLSX)  Click here for additional data file
Genes (9): GLYATL2, CHML, OIP5, PIP4K2C, SOX11, SLC39A7, TMPRSS3, KIF26B, NUDT17

Column: pcbi.1005633.s010.xlsx-Table_S8-Unnamed_198
Caption: stage IIIB LUAD in TCGA (Table 1), with 10 sDNBs identified by our method (**S8 Table**)  The genes of sDNB of every sample in stage IIIB for LUAD.(XLSX)  Click here for additional data file
Genes (10): TNFRSF10D, CCT6A, TFAP2D, LMX1B, VN1R1, JSRP1, SLC67A2, PRIM1, CARS1, HOXD4

Column: pcbi.1005633.s010.xlsx-Table_S8-Unnamed_199
Caption: stage IIIB LUAD in TCGA (Table 1), with 10 sDNBs identified by our method (**S8 Table**)  The genes of sDNB of every sample in stage IIIB for LUAD.(XLSX)  Click here for additional data file
Genes (9): SLC6A17, MEX3A, COX20, POU5F1B, HMGB2, EN2, CDH17, DARS2, RASAL1

Column: pcbi.1005633.s010.xlsx-Table_S8-Unnamed_200
Caption: stage IIIB LUAD in TCGA (Table 1), with 10 sDNBs identified by our method (**S8 Table**)  The genes of sDNB of every sample in stage IIIB for LUAD.(XLSX)  Click here for additional data file
Genes (10): PABPC4, ZBED1, SKAP2, SRRM5, SPTSSB, CYP21A2, DLL3, LRP1B, POLR3D, TPTE

Column: pcbi.1005633.s010.xlsx-Table_S8-Unnamed_201
Caption: stage IIIB LUAD in TCGA (Table 1), with 10 sDNBs identified by our method (**S8 Table**)  The genes of sDNB of every sample in stage IIIB for LUAD.(XLSX)  Click here for additional data file
Genes (10): SRD5A1, CRABP2, SFXN1, IQGAP3, MTFR2, HOOK1, IL31RA, SLC9A6, SLC25A15, VIL1
